Gene lists read by software from the paper's tables and supplementary files (Rummagene). Names were converted to human gene symbols, whatever the organism studied; row order is not kept.

Genes (19): CCR7, CD27, CD28, CD3E, CD4, CD8A, CD8B, CX3CR1, FAS, FOXP3, GZMA, IL2RA, IL2RB, IL7R, KLRG1, PRF1, PTPRC, RORA, SELL
Column: 41467_2025_65112_MOESM3_ESM.xlsx-Supplementary_Data_6-Supplementary_Data_6_Expression_of_surface_markers_in_T_cell_subsets

Genes (41): ADGRG1, C1orf21, CCL3L1, CCL4, CCL4L2, CCZ1B, CEP78, CHI3L2, CLIC3, CST7, CX3CR1, EFHD2, ERAP2, FBLN5, FCGR3A, FCRL6, FGFBP2, FGR, GNLY, GZMB, GZMH, HBG2, HLA-DQB1, HOPX, KLRD1, LGALS1, NKG7, PLEK, PRF1, PRSS23, PTPRN2, RPS26, S100B, S1PR5, SAMD3, SPON2, TBX21, TGFBR3, TMEM204, TTC38, YPEL1
Column: 41467_2025_65112_MOESM3_ESM.xlsx-Supplementary_Data_7-Unnamed_1

Genes (10): CCL4, CST7, CX3CR1, FCGR3A, GNLY, GZMB, GZMH, NKG7, PRF1, TBX21
Column: 41467_2025_65112_MOESM3_ESM.xlsx-Supplementary_Data_12-Supplementary_Data_12_The_Top10_nodes_ranked_by_12_Topological_analysis_method_in_cytoHubba; 41467_2025_65112_MOESM3_ESM.xlsx-Supplementary_Data_12-Unnamed_3

Genes (10): CCL4, CST7, FCGR3A, GNLY, GZMB, GZMH, KLRD1, NKG7, PRF1, TBX21
Column: 41467_2025_65112_MOESM3_ESM.xlsx-Supplementary_Data_12-Unnamed_1; 41467_2025_65112_MOESM3_ESM.xlsx-Supplementary_Data_12-Unnamed_7; 41467_2025_65112_MOESM3_ESM.xlsx-Supplementary_Data_12-Unnamed_9

Genes (10): CCL4, CCL4L1, CST7, FCGR3A, GNLY, GZMB, GZMH, KLRD1, PRF1, TBX21
Column: 41467_2025_65112_MOESM3_ESM.xlsx-Supplementary_Data_12-Unnamed_2

Genes (10): CCL4L1, CST7, FCRL6, FGFBP2, FGR, GNLY, KLRD1, PRF1, S1PR5, TBX21
Column: 41467_2025_65112_MOESM3_ESM.xlsx-Supplementary_Data_12-Unnamed_4

Genes (10): CEP78, FCGR3A, FGR, GNLY, GZMH, KLRD1, NKG7, PRF1, TBX21, YPEL1
Column: 41467_2025_65112_MOESM3_ESM.xlsx-Supplementary_Data_12-Unnamed_5

Genes (11): CCL4, CST7, FCGR3A, GNLY, GZMB, GZMH, KLRD1, MCC, NKG7, PRF1, TBX21
Column: 41467_2025_65112_MOESM3_ESM.xlsx-Supplementary_Data_12-Unnamed_6

Genes (10): CCL4, CX3CR1, FCGR3A, GNLY, GZMB, GZMH, KLRD1, NKG7, PRF1, TBX21
Column: 41467_2025_65112_MOESM3_ESM.xlsx-Supplementary_Data_12-Unnamed_8; 41467_2025_65112_MOESM3_ESM.xlsx-Supplementary_Data_12-Unnamed_10; 41467_2025_65112_MOESM3_ESM.xlsx-Supplementary_Data_12-Unnamed_11

Genes (25): AK9, BST1, CD200R1, CFLAR, CSNK1G1, CX3CL1, EDEM1, GCH1, GNB3, HTR1F, MAP1LC3B, MAPT, MOS, MUSK, NLRP3, OPRM1, PCDHA1, PDE4D, PON3, PROK2, RGN, S100A9, TNFSF10, TPH1, TYR
Column: 41467_2025_65112_MOESM3_ESM.xlsx-Supplementary_Data_15-Unnamed_7; 41467_2025_65112_MOESM3_ESM.xlsx-Supplementary_Data_15-Unnamed_15

Paper: PMC12630981
